Source: Rummagene, which extracts columns of genes from supplementary tables. Genes are given as human symbols even where the study used another organism, and not in the table's order.

Genes (19): IFNAR2 PIK3CA IDH2 TSC2 APOB RGPD3 RSF1 NSD2 KMT2C CDH1 FUBP1 RECQL4 ALK CASR NF1 FANCA LZTR1 CYP2D7 RGPD4
Column: mmc3.pdf-5-Gene_ref

Paper: PMC12266523
